Paper: PMC13763118
Source: Rummagene, which extracts columns of genes from supplementary tables. Genes are given as human symbols even where the study used another organism, and not in the table's order.

Column: mmc2.docx-0-Gene
Genes (7): ACTB, ATF3, CCL4, IL10, IL6, NOS2, PTGS2
